Gene lists read by software from the paper's tables and supplementary files (Rummagene). Names were converted to human gene symbols, whatever the organism studied; row order is not kept.

Genes (5): PITX1, NCKAP1L, LRP5, TBX15, HOXA10
Column: Table_2.DOCX-0-Gene_symbol
Caption: 500, 1000 times, respectively, to calculate the average BA (Figure 1B and Supplementary Figure **S2**)  Characteristics of five methylation markers used in the diagnostic signature  Click here for additional data file

Paper: PMC7456968
